Paper: PMC5799303 (part 1 of 6)
Source: Rummagene, which extracts columns of genes from supplementary tables. Genes are given as human symbols even where the study used another organism, and not in the table's order.

Column: 41598_2018_19627_MOESM3_ESM.xlsx-S2_3R4F_24hrs_pFDR_05_FC_1_5-Unnamed_1
Caption: Supplementary Tables S1 to S12 and S14 to S20
Genes (1507): GPX3, CEACAM1, ADM, ADORA2B, DONSON, KIF21B, TENM3, ANO3, PPARGC1A, BPIFA2, CNTNAP3, MYOM3, MROH9, S100P, VCAN, PLCB4, DPYSL3, DEPTOR, GPCPD1, SERPINI2, KREMEN2, RSPH10B, RPS27L, RPTN, AZU1, TGM2, SPRR3, NMU, MORN5, DGLUCY, OR7C1, PLEKHD1, CYP4Z1, MGST1, SH3BGRL, RAB44, PCK2, STOML3, ALOXE3, GADD45A, SNED1, PLCB3, C1QTNF3, FAM219A, INF2, VSIG1, PTAFR, GPR161, S100A7, BLVRB, MT1G, TROAP, DNAH9, ENTPD8, TP53AIP1, TNFSF14, WIPI1, SLIT3, HSPB8, NRP1, CNTNAP2, CCDC78, PALM3, TMPRSS11F, SCN4B, ENOX1, EVL, PLAT, SLFN11, KCNC4, GAS2L3, ROPN1, DACH1, HMGCS2, UNC79, ANKH, EDIL3, PTGES, TMCC2, GPR155, PKIB, IL1A, TNFRSF11B, OVOL1, SLC34A3, BRINP1, KRT40, GYG2, PCDH9, CCL2, ACTBL2, TMC1, TMEM92, FETUB, MTCL1, FN1, ODC1, ADM2, SLC23A1, STEAP1B, GSTA1, GULP1, GPR37L1, APOBEC3A, DOCK11, CRYM, SLC3A2, CREG2, ADIRF, PLAAT5, PLA2G4E, ASAH2, LMCD1, NEFL, STRC, DNAI2, SRPX2, AKR1A1, MAB21L4, ID4, MALL, SSPN, OVGP1, DGKG, NUCB2, SYNE1, KLK13, LRRC51, MACROD2, ANXA2R, CDH13, IGFL3, EPHX3, SLC24A3, NCAM1, BEX3, RSPH10B2, PADI1, LRP8, BUB1B, LAGE3, EPHB6, OVCH2, SPATA12, PDE1A, S100A16, IER3, MCAM, KLK10, EPPIN-WFDC6, SH3BGRL3, CMTM7, SHOC1, CDH11, CLCNKA, CXorf58, HRH1, WWOX, SRPK3, RNF150, DCT, CYYR1, NR3C2, DNAH3, CEACAM3, SDC2, ANKRD1, HCAR3, NCCRP1, WDR38, PRR15L, ICAM4, TINAGL1, TMEM238L, TMEM26, FOSB, RPS6KA4, CAPN6, TTC13, CHRNA5, AREG, ACP7, GGT1, AKR1B1, EBF4, SFTPD, MEGF6, GPC4, CAP2, UGT1A6, SCG3, PPP2R2C, FAT4, MGAT4D, GPR37, APELA, C14orf132, NR4A1, GRIP2, TMC3, EDAR, LSAMP, TRIM17, NLRP12, TPM1, SEMA6D, AOX1, TMEM270, TBXAS1, CBFA2T3, DYNC2H1, ARRB2, DRAP1, MYOF, GNPNAT1, PTPRH, AGMAT, TRPC6, TTYH1, MFAP2, ZBTB16, FRAS1, PROS1, TTK, OR7A5, S100A8, LFNG, ANKRD36B, CTSK, PYGO1, ARG2, WDR49, APBA2, SMYD2, BCAS3, HS3ST1, HIF3A, SULT2B1, ALDH5A1, CNGB1, UPP1, IGFBP5, PADI2, LMNA, TUBAL3, SLC9A2, TRAPPC6A, SMIM35, ST6GALNAC2, MYO18A, PDZD4, NOS2, CTSF, ITPRIPL1, PANX2, LMO4, FGFBP1, RAC2, ARHGAP33, MYCN, IL33R, CNTD1, HCAR1, ID2, C1orf141, CYP2B6, SLCO1A2, SHISA6, MT2A, ENO4, FAM107A, LGR5, DNAAF1, LEKR1, CDC20B, STMN1, SDCBP2, RYR3, NEXMIF, OLFML2B, APOD, EPPIN, SERPINA1, PPP1R3C, KIF26B, TNFRSF13C, FAS, DLK2, DEPDC1, DOC2A, BDNF, ABCC6, CA2, SLCO3A1, HEATR9, DNAH2, MB, CCDC8, FGFR3, CXCL8, KIF14, EDN2, RAP1GAP, PHLDB1, AKR1B15, SPATS1, ALKAL1, ADAMTS9, S100A12, EPGN, MUC20, EVA1A, VSNL1, JPH3, CHAC1, ADA2, RSPH9, PMFBP1, PTGFR, RP1, CARD11, HS3ST2, SAXO1, CLDN11, VASH2, CFAP221, EIF6, SLC7A11, MEI1, GNMT, EGFL7, TLL2, WFDC6, CPNE7, HHAT, SLC5A9, APCDD1, EREG, TNFSF9, KDM8, TWF2, PLCD3, MRC2, APBB1, CLDN16, EFNA5, CILP, PCNA, SPARC, TSPAN2, TUB, RASSF2, PCDH19, TYMS, CD4, ST3GAL4, MYRF, STXBP6, NECAB1, CD24, MRPS24, SDK2, TRPM3, KIT, RAB38, F2RL2, MT1X, FOXI3, RHCG, NPNT, EPB41L3, WDR54, CNGA4, NUAK1, CEACAM8, ERICH6, PHYHIP, SPAG17, G0S2, TGFB1, AQP7, FAH, ENPP3, S100A9, C10orf67, RNF182, CAVIN2, RARRES2, XK, TREH, RNF224, SOCS3, CALHM5, CDK1, TUBA4A, SECTM1, OTOP2, GMNC, ENPEP, TCP11, CATSPERD, LYPD2, BEST1, ARL15, ANKRD22, MFAP4, RBM20, RNASE7, ASPRV1, DACT2, ARNT2, COL12A1, MEGF10, GARIN4, ANK1, PLCB2, OTUB2, ARHGAP6, DOK7, TRIM47, IPCEF1, ATP12A, ATP13A5, TRERF1, DYNC1I1, RHEX, RGS7BP, TRABD2A, TTLL12, NREP, LRRC74B, ZNF846, NME9, NR1D1, TIAM1, DUSP6, TEKT3, PCDH18, GLT8D2, PNMA8A, MLKL, OGFRL1, SLC16A11, CCDC74B, SEMA3D, PLCXD2, BTBD19, EDA2R, C9orf50, DUSP4, CALD1, ABCA13, KLF2, MYL7, CCDC88B, FSCN2, ALOX15, ALDH7A1, ZNF598, TUBA1C, PDZRN4, SAXO2, PECR, ERCC6L, ITGAV, GRAMD1B, GMPR, CTHRC1, FBLN1, SLC47A1, LOX, FSTL4, SCART1, COL25A1, HEY1, ULBP1, TF, STARD9, IGSF10, KIAA2012, SALL2, VSIG10L, PTP4A1, CCDC73, RIPOR3, H2AC11, HR, COL4A1, NOX4, SLC6A14, PRDX1, HMGA1, FYB2, MAD2L1, PRR18, PAPPA, ABCC9, NEK2, MMP7, REN, C11orf16, PRTFDC1, CARD10, GPR143, AMPH, SMAD9, IRAK2, IRX5, AGBL4, TMEM212, ITGB7, EFCAB6, GAS1, RORC, ZNF69, GALNT8, PLAC8, ADCY2, RASSF4, TNFRSF10D, PLEKHB1, TSPAN12, THBS1, ANKUB1, KCNK15, EFCC1, RNF39, RGS4, UGT1A7, TXNRD1, CEACAM6, FAM13C, ATP6V1B1, SH2D5, SIAH3, EPHX2, PCSK6, SEMA3B, DRD1, RINL, TMT1A, C5AR2, KCNJ16, MXD4, PLEC, VEGFD, ANGPTL5, BCL3, CFAP47, BMPR1B, DCDC2B, SH3GL3, MS4A8, WNT16, C21orf58, SLC5A5, FTH1, PRICKLE1, IFIT1, GAMT, KLF4, KCNMA1, GXYLT2, MROH6, CENPF, FTL, SOX15, GAPDH, GMIP, CIMIP6, KAT2B, GDPD3, MROH8, MBOAT2, KLK6, CDH24, UBXN10, FAM111B, CSPG4, DNAH5, GP6, ANG, GARS1, SOX9, DMBT1, HUNK, ALPL, SCEL, TMEM37, KLHL6, HYAL1, ZDHHC14, CYP4F11, FILIP1L, RGS20, SPDEF, TFRC, SLC51B, CLGN, PTPRT, TOX, KLHL13, LAX1, GJA4, TNC, CLU, MPPED2, CYRIA, SPATA4, TPCN1, HLA-F, STRIP2, ABHD12B, MB21D2, STAC2, ELFN1, SMARCA1, TNFSF10, PTGS2, CFAP74, OASL, CGAS, ITGA11, GRM5, COL1A2, CD59, SERPINB13, SSC4D, ABCA12, KATNAL2, NID1, JMJD7-PLA2G4B, CCDC192, SYNGR1, TRMT9B, FMO5, TMEM190, CYB5A, SFN, GASK1B, CRYBG2, DPP10, LRRC36, VWC2L, CHDH, OLFML2A, EDA, CCDC74A, FOXN3, GHR, PITPNM2, HGFAC, PEG10, RND1, GALR2, TXN, TRIB3, HK2, SCN9A, MISFA, VRK2, EHBP1L1, RAET1E, COL8A1, FOXE1, NAV3, FOXRED2, C11orf52, CDC20, PHKG1, HSD17B13, NTRK2, CXCR4, LYZ, SPRED3, DAPL1, CAVIN3, ZFP36, B3GNT8, DUOX2, CCDC178, CLEC7A, GUCY1A2, PTK6, TRIP6, NR2E3, MTUS2, C6, ZNF475, SFXN2, SPTBN5, TUBB3, SPINK1, LYPD1, GALNT18, PHLDA2, CTH, CPA4, CCL26, CD36, HSPA2, UGT2A1, RSPH14, APOE, DPYSL2, BTG4, SOX5, CFAP53, CIBAR2, GOLGA8G, MAOB, C12orf75, CRCT1, SPP1, ACSF2, C11orf97, MYOT, FAM216B, TTLL6, DCHS2, F5, GJA1, RPS6KA5, SNTG2, TIPARP, SRCIN1, SESN3, SNTN, MPP2, TMEM63C, TGM7, C20orf96, KNDC1, DUOXA2, UNC80, ANXA9, FAT3, ASPM, CENPP, TMEM45A, NHERF2, ARHGAP30, AEN, ERP27, RAB32, RHOF, IGFBP6, DNAH12, SPRR1B, TNFSF4, NRG4, PDGFD, DERL3, RPE65, RUSC1, BCL2L15, UCHL1, KLHL25, UMODL1, CYP4A22, VEPH1, CFAP299, ARRDC2, ELFN2, WDR97, GPR146, FSIP2, ACOT4, SPOCK3, IL19, GLB1L, KCNAB2, SYNE3, H1-0, RNF183, SLC2A1, PHYHD1, SNORC, FOXA3, PROCR, DCLK1, NRXN3, SCN8A, FERMT1, DNAH11, ATAD2, ANO1, CSRNP1, FERMT2, DNAH17, MYD88, MDFI, GOLT1A, HLF, KLHL41, HOGA1, PDZD7, IFNE, SULT1E1, FBXO17, COL4A6, CHAD, BBOX1, GDF7, CCDC171, CHRM3, CMKLR2, AMTN, RHOD, ARTN, DMD, DLG2, FOSL1, VSIG8, DENND2A, KLF12, NOTUM, GSTM2, SELENOW, IL31RA, C4orf54, S1PR5, CCL17, PDK4, LIMS2, ANPEP, DNAH10, BTNL9, TECTA, CAPN9, ADGRF1, CD200, CYP2F1, KLHDC7A, FOLR1, LXN, PKIA, ACSBG1, CACNB4, CYP2W1, CIB2, HSD11B1, CX3CL1, SLC4A8, RDH12, CLDN9, SLC26A2, CHP2, ZNF628, SYTL5, COL4A2, DNAJB13, INPP5J, ARRB1, ULBP2, UBXN8, TGM1, PON3, LRP5, PPP1R16B, ERMN, FZD7, NRTN, INPP5D, COL5A2, PBLD, HPGD, ADTRP, SLC13A2, CGNL1, CYP2A6, GTSE1, MAMSTR, SEC14L5, RASGRP1, CHPT1, PLXDC2, BMP15, CAPN13, GPX2, ECM1, SCN1B, RGMA, LURAP1, CIT, ZNF385D, CROCC, LINGO4, NHSL2, KIF4A, PAMR1, MTMR10, SNAPC2, EEF1A2, LZTS1, RASL11B, SEC11C, PRKCB, TMPRSS3, SLPI, KCNH1, XDH, MMP11, SHROOM1, CUBN, TXNIP, ANKRD18A, ASNS, IHO1, CNGA3, MAPK4, NINJ2, CALML3, PDP1, CSMD3, BUB1, TENM4, MMRN2, SLC7A5, TLR4, ACSM3, RBMS3, GLI3, CIMIP2B, TNFRSF10C, ZNF396, LAMA1, SLC10A1, ASPHD2, PHLDA1, SLC47A2, NAMPT, RAB9B, XKRX, NCF4, PRICKLE2, PLK4, PGD, KCNF1, NEGR1, ITGA6, COL5A1, HS3ST4, ADAM19, NUDT13, COL22A1, LDLRAD1, SPEG, GRM1, CDC25B, CFAP65, CFAP58, ETV4, POLQ, VTCN1, KRT23, DNAAF8, IL1RN, ANKRD18B, CYP26A1, CDKN1A, CACNG4, TRPV6, CRACD, TYRO3, CCRL2, PRKAR1B, CPQ, MEF2C, FIBIN, UGT8, MILR1, C11orf24, C7orf57, EVI2B, PORCN, F12, HRK, CHD9NB, LGI3, ASB9, ANOS1, NPR3, UAP1L1, MAPK15, MND1, HTR3A, AIFM2, GRHL3, PPM1E, FANCB, APOBEC3D, DTHD1, TMEM106A, CA11, CCND2, IGFL2, REXO5, PTCHD4, SH3RF3, PCP4L1, HKDC1, DRC11, RBM43, PIK3AP1, SERPINA5, TOP2A, P2RX7, SEMA5B, SEMA6A, BOC, CKB, IER2, C8orf88, IRAK1, DZIP1L, NAP1L2, SQOR, STON2, LBX2, GLI1, APOB, SDK1, DLGAP5, CXCL13, SLC9A4, C22orf15, EPSTI1, ALDH2, NPAS3, ARHGAP28, MUC13, SERPINE1, DIO1, MYO16, GLRX2, SLC1A3, GRAMD2A, TCN2, ANKRD36C, XYLT1, MAN1A1, DNAAF6, PLPPR1, TSPAN6, NPSR1, CHI3L2, LMOD1, MTHFD2, CYP4F3, SULF1, ALPK2, MAFF, FLACC1, RBP1, CLDN10, AGR2, DCDC1, OSGIN1, RND2, RPP25, SELENBP1, MYO7A, COLEC10, PDE4C, MANSC1, EGR1, PSAT1, RARRES1, RUFY4, GSTA4, GPR137C, POLN, CRLF1, LY96, RELT, PTRH1, SVOP, UBE2C, POSTN, AQP4, VIM, CXCL14, FAR2, MMP12, SERPINI1, TENT5B, PLAUR, POU2F2, BIRC5, TALDO1, HMOX1, STK32A, MOCOS, PRKAR2B, KNL1, HMSD, SLIT1, NEU4, KCNK5, EGFL6, ATP10A, PLK3, ME1, AKAP12, RTN4RL1, EFEMP1, TNS3, SQSTM1, ABCC3, PLEKHN1, TFEB, SLC38A4, C16orf86, ZNF704, SHISA9, PRSS3, PLEKHG4B, TMEM156, CFAP97D2, TMPRSS4, ZMYND12, ROR1, IVNS1ABP, MCF2L2, NMB, PCDHGC4, IL6, LRRC66, NGEF, GALNT5, UNC13D, NEXN, TFF3, SELP, SLC27A4, CELF2, TKT, SLC16A13, FLNC, CHST9, COPZ2, FGD3, PPP2R2B, NFASC, SCD5, TEKTIP1, ICAM3, STC2, NR4A2, VASN, IL24, SLC16A14, SLC8B1, LAMB3, RAB6B, PAPLN, JOSD1, PRODH, ITGA4, SERPINF1, KCNK6, SOX6, LRRC26, RDH10, CYP2A13, FOXL1, SLC16A4, CNNM1, FHIT, UGT2B7, MRAP2, RSAD2, NLGN4X, ADGRE5, PLK1, IL36A, SFRP1, PTGR1, TNFRSF10A, SLAMF7, PCDHB1, RASD1, PALM, HSF2BP, CROCC2, EFHB, TSPAN7, MAPK11, CEP112, SCUBE3, TMEM86A, TESMIN, FAM171B, SCNN1G, DDRGK1, FLT1, GPC6, ERICH5, HEG1, PITRM1, HFM1, PLEKHS1, G6PD, ADAMTS15, GEM, NFKB2, ECRG4, DKK1, RNASE1, TPM2, PRRT1, AP4B1, PRKN, LAMB2, ELN, TCP10L, ASXL3, CYP4B1, HCAR2, PPM1L, RAB5IF, WDR86, AASS, RFTN2, ATOH8, HS3ST6, PIK3IP1, FER1L5, RAB7B, SMYD3, DLX4, CCDC81, MYL9, SELENOP, APBA1, LOC102725191, PXMP4, MYC, HBEGF, MXRA5, CD200R1, GALNT12, C12orf56, CCL5, CYSRT1, PLPPR3, SEC14L3, MAT1A, CEMIP, IL36RN, RHOV, RTN4R, ABCC4, RCOR2, ELMOD1, TENT5C, FAM20A, CYP1A1, MT1F, PIR, TNIK, CCDC102A, GPR85, CLCF1, CNTN5, OLFML3, PPP4R4, MYLK, MYO3B, TEX26, DNM3, INHBB, KYNU, AGBL2, TPRG1, ACBD7, COL4A5, GDPD5, TEKT4, HMCN1, WDR64, BTNL8, DSCAML1, CNTN3, FNDC4, MAP3K8, COX6B2, GPNMB, TIMP1, CUX2, EFNB3, ALAS1, ANLN, TAGLN, DACT1, NSMF, CYP2A7, CNIH3, PLA2G7, CD38, JPH2, ZNF273, LRRC46, HMGN3, CFAP52, CNN1, GAL, TMEM45B, DEGS2, LY6H, ZEB1, CLDN14, RGS9, FCMR, KRT75, DSCC1, RUNX3, C13orf46, FBLN2, PIK3R1, SGCD, PTPRZ1, PDCD4, GSR, ZC3H12B, ICAM5, GPM6B, HOMER2, ROPN1B, SOCS2, NCKAP5, BST1, OCA2, DIRAS2, PNLIPRP3, CYP4X1, CCDC200, CCDC80, PGF, FAM241B, PTPRQ, FRRS1, AXIN2, CEACAM5, SLC16A12, NGB, LIF, NOTCH4, ST8SIA1, CCNB2, NWD1, MANEAL, KIF20A, SPIN4, GLI2, VWA3B, DYNLRB2, IFITM10, SCNN1B, KCNN4, TTC28, MCIDAS, MMP13, CFAP157, KCNJ5, QPRT, DIRAS3, PTTG1, BEST4, LPXN, CACNA2D1, PPP1R36, RHOU, GSTA2, ADARB2, EFHD1, GALE, POU2AF1, CDH2, CTSV, GLTP, SULF2, PTN, NMNAT2, ALDH1A3, FOXC2, CD302, CAPS, RDH16, RUNDC3A, MYCBPAP, LBH, SLC25A15, CREB3L1, FAXDC2, COLGALT2, KLHDC8A, RET, IL34, ROBO2, TSACC, DSC3, GJC2, PTGER2, IL11RA, RFTN1, TIMP3, MYRIP, LRMDA, RGS9BP, ACSS1, DOK6, ST3GAL6, KIRREL3, ARHGEF39, SLC4A4, TIMELESS, COL3A1, PENK, CYBRD1, PPP1R15A, PTX3, DNAJA4, VWDE, C1GALT1C1L, SMIM31, ABI3BP, ZBED2, PPP1R14B, KIF6, TMPRSS7, MORN3, TTC16, COL5A3, AK8, GAD1, GPER1, MAPK12, PRDM1, F2R, KBTBD8, SLCO1B3, USP51, CR1L, ALDH3A1, ADGRL3, ZNF771, CDH8, JPH1, BEND5, COL2A1, STEAP3, TACR1, CLSTN2, TRHDE, ARHGEF16, SLC10A6, ELAPOR1, SLC7A8, MAMDC2, ADAMTS1, CLCA2, CCDC3, SCARA3, LPAR5, MAN1C1, CDC42EP2, DCST2, MLPH, FAM47E, CCNL1, CYP1B1, GDF15, AKR1B10, E2F2, P2RX6, SUSD4, DYNLT4, ROBO1, HMCN2, SLC9A9, SACK1A, ALDOA, TMPRSS11E, CPVL, ZNF185, CDH6, DUSP5, SEMA3E, GCHFR, ANGPT1, IL1B, FXYD5, CNTN1, FIGN, REEP2, BAX, FAM110B, CPA6, MMP10, PRRT1B, GPAT3, ACTG2, SOSTDC1, IL5RA, NQO1

Column: 41598_2018_19627_MOESM3_ESM.xlsx-S2_3R4F_24hrs_pFDR_05_FC_1_5-Unnamed_2
Caption: Supplementary Tables S1 to S12 and S14 to S20
Genes (1496): MFAP4, RNF182, NR4A1, GSTA2, ZBED2, LMCD1, COPZ2, DNAH11, CD200R1, TMEM92, C21orf58, GMIP, ELMOD1, DMD, MYO7A, MAOB, DCT, PITRM1, CILP, FAM111B, LAMB3, SACK1A, CCRL2, MRPS24, GULP1, AQP7, PPM1L, RHOD, SYTL5, HKDC1, EREG, C22orf15, LRRC36, UMODL1, XK, UGT2A1, C1QTNF3, GALR2, SLC47A2, NRP1, VWDE, ZNF846, GRAMD1B, CDC20B, TECTA, SQOR, TTLL6, CNGB1, IFNE, EFEMP1, SULT2B1, ERICH6, PAPPA, SALL2, MAMSTR, DOK6, GJA4, PITPNM2, PCDHB1, SELP, TMPRSS7, CCDC8, DUOXA2, APOBEC3D, CALML3, KCNN4, RASD1, SLC7A5, IL1B, MORN3, TRIP6, AGBL2, ULBP1, GLTP, SCN8A, ALKAL1, CCND2, FAM110B, RAB38, BUB1, GLRX2, MLKL, HS3ST1, FXYD5, EGR1, TIAM1, KLHDC7A, DUSP6, SLC7A11, ANKH, IL1A, CIB2, MT1X, CBFA2T3, SRPX2, TENM4, HR, TOP2A, TCP10L, TMEM26, CCNL1, SPATS1, TGFB1, BTNL8, ANKRD1, UBXN10, BST1, NHERF2, S100A9, AKAP12, APELA, CNTN1, NFASC, TNFRSF13C, CNGA3, BMP15, ROBO2, IL5RA, TMPRSS3, MEGF6, CRYM, ATP6V1B1, TNFSF10, PGD, ULBP2, DEGS2, SOX15, TEX26, RPTN, HCAR3, CNTNAP3, CYP2A6, SEC11C, TCP11, TRPC6, GPC6, RORC, CIMIP6, UCHL1, WWOX, DSC3, HSD11B1, CROCC, CENPP, TFF3, ITPRIPL1, TNS3, ELAPOR1, ID2, SH3RF3, SLC5A9, TOX, TRPV6, CLDN14, ZBTB16, DYNLT4, RAC2, TNFRSF10C, CDKN1A, TMPRSS11F, TIMP3, SLC16A13, PTRH1, OR7A5, TUBB3, KYNU, NRXN3, SPDEF, MXD4, SOCS3, DNM3, HMCN1, ASPM, RUNX3, CSRNP1, GP6, MAPK4, GAMT, MAPK11, CYP4A22, HEY1, BLVRB, FERMT2, RGS9BP, FSTL4, INPP5D, TTC16, RARRES2, EHBP1L1, GAS1, NMU, GRAMD2A, FBLN2, CEMIP, LIMS2, MAMDC2, USP51, NAMPT, MMRN2, PRDM1, CD4, PRODH, GXYLT2, DSE, TMEM212, DCST2, PIK3R1, COL4A2, PLAUR, PLEKHS1, RHOV, ENOX1, LRP8, COL5A2, HMGA1, PLEKHD1, TTYH1, MORN5, LEKR1, ELFN1, CYSRT1, COL4A1, CHRM3, PPP1R3C, SLAMF7, NEU4, VEGFD, OLFML2B, PMFBP1, FAM13C, ANG, HLA-F, CFAP65, GRM5, OASL, GLB1L, NOS2, ALDH1A3, FCMR, GMPR, C11orf16, MTHFD2, PHKG1, TXNRD1, FGD3, TRHDE, PRTFDC1, APOBEC3A, PTN, ECM1, MANEAL, FSIP2, ALDH3A1, ASPHD2, SLC16A4, LYPD2, TESMIN, THBS1, APBA1, TXNIP, SPIN4, TUBA1C, DRAP1, PCSK6, PIK3IP1, TNFRSF10A, SLC16A14, DNAH17, CCL2, JPH1, MS4A8, SMYD2, TF, PKIA, CLU, MEGF10, HMGN3, MYRF, PEG10, KIF6, DNAAF6, ARRB1, KIF20A, ACSBG1, SCN9A, C11orf97, FMO5, FYB2, KLF2, SCUBE3, HSPA2, SPATA4, LDLRAD1, GPR155, SMIM35, DEPDC1, AGBL4, DGLUCY, SH3GL3, SHISA6, RASGRP1, PCDH19, TMEM106A, ACSS1, CLCNKA, MT1G, CTSK, FOSL1, SLC26A2, CEACAM3, CLDN9, SLC9A4, ITGAV, VASH2, GPC4, GRM1, NLRP12, ENTPD8, MMP12, TNFSF14, DIO1, TGM1, FOXC2, MAN1A1, RAB7B, COX6B2, NR3C2, MMP13, NEK2, MAPK12, C14orf132, C8orf88, TGM7, FOXRED2, MAPK15, VCAN, TMEM37, MAP3K8, SOSTDC1, FAR2, MYL7, SULT1E1, LOX, ELFN2, TSACC, C5AR2, SNTN, MROH8, TRABD2A, TRIB3, LAGE3, CR1L, ADAM19, SH2D5, MEI1, REN, PPM1E, EPB41L3, IL6, ERCC6L, DMBT1, GLI2, TMCC2, TFRC, ALOX15, CCL26, PTPRT, CACNB4, RUNDC3A, MPPED2, PLCB4, ADGRE5, MXRA5, MYLK, XKRX, IL24, CNTN5, TPRG1, CD36, CX3CL1, CYB5A, CCDC102A, DENND2A, ANKRD18A, LFNG, FOXL1, POSTN, RPS6KA5, NWD1, CREB3L1, ST8SIA1, VRK2, CFAP47, DKK1, RPE65, PHLDA1, POLQ, SCD5, RFTN2, LRMDA, BMPR1B, JPH2, E2F2, FAM47E, JPH3, DNAH10, SLC25A15, CNTD1, PTGER2, LSAMP, TSPAN7, MROH9, HCAR1, ARHGEF16, PLXDC2, CNNM1, GADD45A, TRAPPC6A, CALD1, PROCR, MYOT, SLC9A2, NCKAP5, SELENOW, CEP112, SCG3, ARNT2, ADAMTS1, NECAB1, MLPH, ANXA2R, SFN, FOXI3, SHOC1, NFKB2, ADAMTS15, ATAD2, SEMA6A, ST3GAL4, RARRES1, AMTN, RAB9B, ENO4, RHOF, GNMT, GPR146, VSNL1, EVI2B, CD59, CHDH, GLT8D2, SLC3A2, AK8, APBA2, HK2, S100A7, F2R, GNPNAT1, F5, PTK6, C12orf56, SPP1, ETV4, EPSTI1, SHISA9, KIT, KLF12, TPCN1, DCDC1, MEF2C, DSCC1, EVA1A, DZIP1L, DEPTOR, WNT16, SAXO1, NQO1, PKIB, TMEM270, SSPN, CYYR1, UGT1A7, SCARA3, RNF150, NOTCH4, MT2A, MANSC1, BTBD19, PLAAT5, DPYSL3, SLC5A5, ICAM5, PRKAR1B, CCDC80, ZNF598, SLC6A14, PRKCB, HSF2BP, MAB21L4, SFTPD, TMEM63C, VWA3B, GUCY1A2, KAT2B, LBH, RDH10, TGM2, TIMELESS, NEFL, ABCC4, CYP4F3, KCNMA1, TROAP, ZDHHC14, SEMA3B, ALPK2, CCDC178, SQSTM1, BUB1B, CDH6, ZNF704, TPM1, COL8A1, SERPINE1, NPR3, TINAGL1, CFAP53, RDH16, GPR137C, PLA2G4E, SLC38A4, HRK, CFAP52, ADAMTS9, XYLT1, CXCL8, OLFML2A, PHLDB1, KIRREL3, CNIH3, CLDN11, CLGN, FAM107A, SPATA12, SPRED3, OSGIN1, WDR54, SDC2, FILIP1L, MYCN, RPS6KA4, ZNF69, COL12A1, FIGN, FANCB, NOTUM, ERP27, ARHGEF39, LPXN, UPP1, GLI1, RSPH14, CLDN16, STOML3, PLEKHN1, GPM6B, TNFRSF11B, PDGFD, KLF4, LYZ, CYRIA, NRG4, CYP2A7, SPINK1, RNASE7, MT1F, TEKTIP1, C9orf50, EFCC1, STEAP3, CPNE7, ODC1, SNED1, RBM43, G6PD, DNAH5, C16orf86, RYR3, FAM219A, MYOM3, DACT1, SLC27A4, NID1, UGT8, EDIL3, DONSON, RASSF4, TMPRSS11E, RND2, CD24, TENT5B, DERL3, ITGA6, TEKT3, GRIP2, PSAT1, GHR, SLC13A2, PLEC, NEXMIF, CHRNA5, CCDC81, ANLN, IL36RN, CFAP74, IGFL2, SEC14L3, ANKRD22, FLT1, ECRG4, CIBAR2, TNFSF4, MDFI, DPYSL2, COL1A2, ITGA11, TXN, PLCB3, PADI1, CACNG4, FSCN2, CGNL1, HSPB8, CAVIN2, AREG, SH3BGRL, RFTN1, FIBIN, PTCHD4, NCF4, RGS4, LRRC26, TMPRSS4, COL4A6, EFHD1, PLAC8, IL33R, MGST1, CYP4F11, MYL9, TRMT9B, ZNF273, IL1RN, ICAM3, RHCG, SLC16A12, SNAPC2, ENPP3, APOB, PRR18, FGFR3, POU2F2, DOCK11, LYPD1, CDH11, CDC25B, DNAH12, ARG2, LINGO4, SMARCA1, ANK1, PLK3, GDF15, KCNK15, CHST9, PTAFR, TLL2, INPP5J, APOE, RHOU, RAB44, OLFML3, SULF2, KNDC1, DDRGK1, ASPRV1, CAPS, ME1, EFHB, CKB, DACT2, NPAS3, TMEM190, ARHGAP30, CYP1B1, ATP10A, PTX3, KCNJ16, SPAG17, TYRO3, ALOXE3, SRPK3, DYNLRB2, PDP1, KLHL6, BPIFA2, ASXL3, BCL2L15, CLCF1, SELENOP, RSAD2, TCN2, ANGPT1, APCDD1, GAS2L3, MBOAT2, CNTN3, CIT, RSPH10B, GPR161, VWC2L, PTTG1, STAC2, CNGA4, SERPINA1, SLC8B1, LAX1, PLEKHB1, HLF, CREG2, ST3GAL6, SYNGR1, GALNT5, NGB, FAM20A, AKR1A1, INF2, VSIG1, SERPINI1, PHYHD1, COL22A1, UNC80, CDH24, ALDH5A1, BBOX1, KLHDC8A, NPNT, AKR1B1, CEACAM1, SULF1, ATP13A5, DNAAF1, TALDO1, S1PR5, MUC13, FAH, IRX5, CDC20, HRH1, ARHGAP28, MMP10, PLPPR3, CCDC3, NCAM1, SPARC, ADCY2, TMC1, ANXA9, PGF, PDZD7, VASN, STRC, CCDC74B, SLC16A11, P2RX6, UBXN8, OTUB2, SIAH3, TMC3, IGFBP6, CATSPERD, SDCBP2, SDK1, ZEB1, CYP26A1, ARHGAP33, AKR1B15, SECTM1, TEKT4, SLCO3A1, CYP1A1, EGFL6, FAT3, HS3ST6, IL34, SPRR1B, KRT75, INHBB, ZC3H12B, ANPEP, FZD7, NEGR1, KDM8, RPS27L, GOLT1A, SLIT1, HS3ST2, PLPPR1, ROPN1, CACNA2D1, CPA4, PLCD3, DCDC2B, LAMA1, PRKAR2B, PAMR1, GASK1B, ASB9, C12orf75, MND1, KCNAB2, RPP25, AIFM2, NCCRP1, FER1L5, NMNAT2, DLK2, SHROOM1, SPRR3, EVL, RAP1GAP, MPP2, PLA2G7, CXorf58, KIF26B, IRAK1, TIMP1, DNAJB13, CDH13, ADM2, ACTG2, AOX1, SNORC, TIPARP, JOSD1, PRICKLE2, LXN, SLCO1A2, CD200, VEPH1, TKT, PCDHGC4, TUB, RNF39, UNC13D, EPHB6, CDC42EP2, PDK4, CD302, BCL3, PALM3, ATP12A, ASNS, WFDC6, KNL1, CARD11, CCDC73, KCNC4, MTCL1, EBF4, ADM, RUFY4, PHLDA2, SLC10A6, PADI2, SERPINB13, ACOT4, NPSR1, DCLK1, CRLF1, IHO1, EPPIN-WFDC6, GSTA1, IL31RA, IL36A, SOX5, MB, EPPIN, IPCEF1, MAT1A, GPNMB, POLN, MILR1, SNTG2, RCOR2, SLC7A8, CFAP221, SERPINI2, VSIG8, KBTBD8, TNC, CPA6, RTN4RL1, VTCN1, ZNF396, CXCL14, RAB32, ALDH2, KCNH1, ERMN, FTL, CA2, GAPDH, ICAM4, ZMYND12, HCAR2, C11orf24, PROS1, CUBN, CDK1, MYRIP, RP1, GAD1, ALAS1, MYO18A, WDR64, S100A12, ANKRD36B, PPP2R2C, C10orf67, GARIN4, EDA2R, DLGAP5, CTHRC1, DIRAS2, COLGALT2, WIPI1, TTK, KCNF1, SLC51B, ITGB7, SVOP, NUDT13, LIF, CHP2, CMTM7, CFAP157, CYP4B1, CCDC74A, MMP7, PALM, CAPN13, SLC4A8, PORCN, ALPL, GPER1, CELF2, BEST4, PPP1R14B, JMJD7-PLA2G4B, PLAT, LRP5, PDZRN4, RINL, TLR4, ST6GALNAC2, CARD10, HUNK, CYP2A13, GOLGA8G, CSPG4, AMPH, ASAH2, GPR37, DLG2, TTC13, GDPD3, EPHX3, CYP2F1, CYP2W1, S100A8, RIPOR3, PTGES, KIF4A, SLC34A3, BAX, ABI3BP, IVNS1ABP, PECR, SYNE1, CUX2, C1orf141, PCP4L1, F12, HIF3A, SCEL, HEATR9, HSD17B13, STC2, GYG2, UNC79, TWF2, BEX3, RSPH9, ZNF771, HMSD, GTSE1, MGAT4D, KRT23, SFRP1, CSMD3, FTH1, RET, PPARGC1A, KCNK6, ATOH8, GRHL3, CEACAM8, CFAP299, PPP4R4, MAFF, ARL15, ADARB2, MCF2L2, ANKUB1, LZTS1, H2AC11, MUC20, NKAIN3, CHI3L2, RASL11B, PTPRH, IFITM10, DUOX2, FAS, GSTA4, COL25A1, CMKLR2, TSPAN2, CCDC192, SOX9, OCA2, VSIG10L, FLNC, ADGRF1, CCL17, COL5A3, APOD, SOCS2, GALE, SEC14L5, SGCD, SEMA3D, NSMF, TYMS, WDR38, ANO3, RNF183, CHAC1, BEND5, BDNF, SSC4D, ZFP36, FN1, OVCH2, PNLIPRP3, BTG4, LBX2, LY96, PIR, RHEX, EDA, SLC9A9, PRICKLE1, DRC11, FAXDC2, GDPD5, PCDH18, IRAK2, STARD9, PDCD4, RASSF2, MCAM, DOC2A, RAB6B, NOX4, SLC4A4, ABCA13, CTSF, PHYHIP, CCL5, MACROD2, FOLR1, EPGN, CFAP58, CRYBG2, ELN, SEMA3E, HPGD, HGFAC, RAET1E, GSTM2, NGEF, ANKRD18B, PIK3AP1, PLCXD2, GJC2, KATNAL2, GALNT18, C20orf96, RNF224, CEACAM6, WDR97, FLACC1, MB21D2, PRRT1, RGMA, DCHS2, NRTN, RUSC1, ARTN, ACBD7, KIAA2012, UGT2B7, NREP, UBE2C, PENK, HMGCS2, COLEC10, PTGS2, SFXN2, PTPRQ, HBEGF, POU2AF1, SH3BGRL3, PCK2, CAP2, MRC2, SEMA6D, MYOF, LRRC66, IL11RA, ERICH5, BCAS3, CLDN10, VIM, NR2E3, OGFRL1, GGT1, ARRDC2, TACR1, FAM216B, ACSM3, DNAH3, LRTOMT, KIF14, ROBO1, CRACD, NINJ2, PANX2, TNFSF9, SCNN1B, MFAP2, CCDC78, STRIP2, SERPINA5, AGR2, DUSP4, PPP1R36, SLC1A3, TRIM17, ENPEP, LMO4, CCDC171, EIF6, FGFBP1, CCNB2, IFIT1, SYNE3, ITGA4, NR1D1, PPP1R16B, COL5A1, QPRT, TP53AIP1, KLK6, WDR86, FAT4, LAMB2, CXCR4, LGR5, GPR37L1, KREMEN2, STMN1, EFNA5, SPEG, ZNF185, SEMA5B, AGMAT, CYBRD1, ROR1, HHAT, SCNN1G, FOXA3, ANGPTL5, HOMER2, WDR49, ADGRL3, DTHD1, HMOX1, AXIN2, GEM, CAPN9, CYP2B6, SLCO1B3, RND1, PLEKHG4B, HMCN2, REEP2, NUAK1, SPOCK3, KCNA6, GPR85, GPX2, AP4B1, BRINP1, HOGA1, PTP4A1, RTN4R, MTUS2, PPP2R2B, EFNB3, CDH8, IGFBP5, EGFL7, KCNK5, OVGP1, F2RL2, AEN, OVOL1, FOSB, NAV3, MAN1C1, P2RX7, TREH, FBXO17, DOK7, PDE1A, HS3ST4, B3GNT8, ACTBL2, EDAR, MAD2L1, SRCIN1, NME9, PRR15L, COL4A5, CALHM5, DAPL1, SAXO2, PDE4C, TRERF1, NTRK2, DACH1, AKR1B10, EEF1A2, TENT5C, IGSF10, PTGR1, STEAP1B, COL3A1, CPVL, DPP10, KLK13, AZU1, PRSS3, ABCA12, FRRS1, DNAI2, SLC23A1, ROPN1B, NOX5, DUSP5, PCNA, BTNL9, TUBAL3, TTLL12, ARRB2, GPR143, TMT1A, PBLD, CTH, DNAJA4, SELENBP1, RSPH10B2, HTR3A, SOX6, DNAH2, LOC102725191, FETUB, APBB1, CGAS, DNAAF8, ADIRF, RELT, CDH2, ACSF2, ANO1, CCDC88B, SLC2A1, COL2A1, PALM2AKAP2, LPAR5, KRT40, SLIT3, STK32A, SLFN11, DYNC1I1, SCART1, PLK1, ADA2, SLC24A3, FAM241B, PCDH9, MRAP2, TMEM156, ARHGAP6, PTGFR, FHIT, NEXN, EDN2, C7orf57, RAB5IF, CAVIN3, PTPRZ1, PAPLN, CNN1, PLCB2, SERPINF1, LURAP1, HYAL1, EPHX2, IER2, MYO16, STXBP6, MMP11, AASS, CHAD, SUSD4, MYO3B, FERMT1, KLHL41, S100P, TRPM3, DLX4, FOXE1, TAGLN, SLC10A1, FAM171B, TUBA4A, XDH, GALNT12, CPQ, DIRAS3, NR4A2, MROH6, MCIDAS, DSCAML1, DNAH9, MALL, TSPAN12, EFCAB6, ZNF628, CAPN6, AQP4, KLHL25, TMEM45A, TBXAS1, GCHFR, ABCC6, HEG1, TMEM45B, DRD1, MYCBPAP, GAL, IL19, LRRC74B, RGS20, GSR, PDZD4, CRCT1, KCNJ5, CHPT1, CENPF, DYNC2H1, NHSL2, RDH12, NUCB2, NMB, H1-0, TNFRSF10D, UGT1A6, PNMA8A, FOXN3, NLGN4X, ACP7, IER3, PXMP4, CD38, HFM1, MOCOS, BOC, SDK2, CXCL13, CTSV, LMOD1, TMEM86A, PRDX1, ANOS1, KLK10, SMYD3, FBLN1, S100A16, SCN1B, STON2, SESN3, GPCPD1, CA11, RGS7BP, SMAD9, GMNC, GDF7, MYD88, OR7C1, RBP1, ABCC9, CEACAM5, CLSTN2, ABCC3, PYGO1, RGS9, PLK4, RBMS3, ABHD12B, ALDH7A1, C6, GPAT3, CLCA2, PRKN, ID4, CIMIP2B, LRRC46, SLC47A1, KIF21B, LGI3, OTOP2, SPTBN5, LMNA, TNIK, LY6H, TFEB, UAP1L1, CNTNAP2, CYP4X1, G0S2, C11orf52, GLI3, CLEC7A, TRIM47, PON3, BIRC5, ZNF385D, KLHL13, RBM20, CYP4Z1, DGKG, GPX3, ALDOA, C1GALT1C1L, ADORA2B, GJA1, MTMR10, TENM3, FNDC4, FRAS1, SCN4B, NAP1L2, BEST1, MYC, PPP1R15A, RNASE1, SLPI, TPM2, ADTRP, TTC28, IGFL3
